Paper: PMC12173119
Source: Rummagene, which extracts columns of genes from supplementary tables. Genes are given as human symbols even where the study used another organism, and not in the table's order.

Column: mmc1.docx-8-Target
Genes (7): EIF2AK3, GAPDH, SMG1, DDIT4, ATF4, HTR1A, SLC16A3
